Paper: PMC12094403
Gene lists read by software from the paper's tables and supplementary files (Rummagene). Names were converted to human gene symbols, whatever the organism studied; row order is not kept.

Column: mfm-4-210.nxml-Table_1-Gene
Genes (5): ENG, IGFBP1, LEP, FLT1, VEGFA
